Paper: PMC10576083
Gene lists read by software from the paper's tables and supplementary files (Rummagene). Names were converted to human gene symbols, whatever the organism studied; row order is not kept.

Column: 41416_2023_2408_MOESM2_ESM.xlsx-Supplemental_table_1-Supplemental_table_1_Genes_significantly_upregulated_in_polyploid_Huh7-Fucci_cells_compared_to_diploids; 41416_2023_2408_MOESM2_ESM.xlsx-Supplemental_table_1-Unnamed_1
Caption: Supplementary Table1
Genes (35): TMPRSS7 MUC16 CENPE PTPRR SGO2 SYNPO2 ABCB11 ARHGEF39 HMMR S100A9 CDCA8 CKAP2L AURKA NDC80 TMPRSS11E SACK1D DEPDC1B MUC19 CDC25C ZEB2 TOP2A HINT3 CCDC158 KIF18A UBE2C KCNJ6 CKS2 C6 CCNF PSRC1 HMGB2 SLC2A2 CDKN2D CDK1 SPC25

Column: 41416_2023_2408_MOESM3_ESM.xlsx-Supplemental_table_2-Supplemental_table_2_Genes_significantly_downregulated_in_polyploid_Huh7-Fucci_cells_compared_to_diploids; 41416_2023_2408_MOESM3_ESM.xlsx-Supplemental_table_2-Unnamed_1
Caption: Supplementary Table2
Genes (5): TAGLN UHRF1 SLC7A8 ITGB5 AMOTL2
